Paper: PMC10361312
Gene lists read by software from the paper's tables and supplementary files (Rummagene). Names were converted to human gene symbols, whatever the organism studied; row order is not kept.

Column: mmc2.docx-0-Table_S2_Gene_name_in_BBJ_1
Caption: Multimedia component 2
Genes (31): ABCA1, ALDH1A2, APOC1, APOE, BUD13, CD36, CEP164, CMIP, DPEP2, EXOC6, GALNT2, GNG2, HLA-DRB1, LIPC, LIPG, LPL, MMAB, MT2A, NLRC5, PHF19, PLTP, POLR2M, PPARG, PTTG1IP, RILPL2, RPH3A, SCARB1, TECTB, TMED5, TRPS1, UBE2L3

Column: mmc2.docx-0-Table_S2_Gene_name_in_BBJ_3
Caption: Multimedia component 2
Genes (19): ABO, ALDH1A2, APOB, APOC4, CELSR2, CYP7A1, DOCK6, HMGCR, HS1BP3, LDLR, NECTIN2, NR1H4, OIT3, PCSK9, TIMD4, TNFAIP1, TXNL4B, ZHX3, ZPR1

Column: mmc2.docx-0-Table_S2_Gene_name_in_BBJ_5
Caption: Multimedia component 2
Genes (29): ABCA1, ABO, ALDH1A2, ANKDD1B, APOB, BUD13, CELSR2, CETP, DOCK6, EHBP1, FADS2, GCKR, HS1BP3, LDLR, LIPC, LIPG, NECTIN2, NPEPPS, OIT3, PCSK9, RGS12, RPS11, SCARB1, TECTB, TIMD4, TRPS1, TXNL4B, UBXN2B, ZHX3

Column: mmc2.docx-0-Table_S2_Gene_name_in_BBJ_7
Caption: Multimedia component 2
Genes (21): ABHD1, ABLIM2, ANGPTL8, APOA5, CEP164, CSGALNACT1, CYP26A1, DOCK7, DSCAML1, FADS1, GALNT2, GCKR, HGFAC, LIPC, LPL, MLXIPL, NECTIN2, TG, TM6SF2, USP1, VEGFA

Column: mmc1.docx-0-HDL-C_1
Caption: Multimedia component 1
Genes (13): ABCA1, ALDH1A2, APOA5, APOC1, CETP, DOCK6, GALNT2, LCAT, LIPC, LIPG, LPL, UBE2L3, ZNF335

Column: mmc1.docx-0-LDL-C_1
Caption: Multimedia component 1
Genes (10): ABO, APOC1, BRCA2, BSND, CELSR2, HMGCR, LDLR, MYRF, PCSK9, TOMM40

Column: mmc1.docx-0-TC_1
Caption: Multimedia component 1
Genes (14): ABCA1, ABO, ARCN1, CELSR2, CETP, DOCK6, HBS1L, HMGCR, LIPC, LIPG, MYRF, NECTIN2, PKD1L3, SPC24

Column: mmc1.docx-0-TG_1
Caption: Multimedia component 1
Genes (8): ALDH1A2, BCL7B, DOCK7, GCKR, LIPC, LPL, TOMM40, ZPR1
